Paper: PMC12833500 (part 1 of 3)
Gene lists read by software from the paper's tables and supplementary files (Rummagene). Names were converted to human gene symbols, whatever the organism studied; row order is not kept.

Column: JCSM-17-e70175-s001.pdf-1-EEF2
Genes (19): ACTA1, ADK, CCT8, CDC37, COPG1, COPS4, DCAF7, HSPA8, MYL3, NAPA, PSMA7, PSMC4, RARS1, RHOA, SH3GLB1, SNX2, SUGT1, VCL, YWHAE

Column: JCSM-17-e70175-s001.pdf-1-TPM3
Genes (19): CACNA2D1, EMD, GSPT1, HSPA8, IDH1, IPO5, MDH1, MSI2, MYH7, NAE1, NAPA, PSMC2, PSMC3, PSMC4, PSMD11, PSMD2, SUGT1, USP15, VCP

Column: JCSM-17-e70175-s001.pdf-2-Unnamed_0
Genes (8): CAPRIN1, EIF3C, MAPK1, NIT1, PSMA3, PSMA7, PSMB4, PSMD2

Column: JCSM-17-e70175-s003.xlsx-Unfiltered-protein
Genes (2276): A1BG, A2M, AAMDC, AARS1, AARSD1, ABCA8, ABCE1, ABCF1, ABHD10, ABHD11, ABHD14B, ABLIM1, ABLIM2, ABRAXAS2, ACAA1, ACAA2, ACACB, ACAD8, ACAD9, ACADM, ACADS, ACADSB, ACADVL, ACAP1, ACAT1, ACO1, ACO2, ACOT13, ACOT2, ACOT9, ACP1, ACSF2, ACSF3, ACSL1, ACSL3, ACSS1, ACSS2, ACTA1, ACTB, ACTBL2, ACTC1, ACTG1, ACTN1, ACTN2, ACTN3, ACTN4, ACTR10, ACTR1A, ACTR2, ACTR3, ACY1, ACYP2, ADD1, ADH1B, ADH5, ADHFE1, ADI1, ADIPOQ, ADIRF, ADISSP, ADK, ADPRHL1, ADPRS, ADSL, ADSS1, ADSS2, AFG1L, AFG3L2, AGFG1, AGK, AGL, AGPAT3, AGPS, AGT, AHCY, AHCYL2, AHNAK, AHSA1, AHSG, AHSP, AIFM1, AIMP1, AIMP2, AK1, AK2, AK3, AKAP1, AKR1A1, AKR1B1, AKR1C2, AKR1C3, AKR7A2, AKT1S1, AKT2, ALAD, ALB, ALDH1A1, ALDH1A2, ALDH1B1, ALDH1L1, ALDH2, ALDH3A2, ALDH4A1, ALDH5A1, ALDH6A1, ALDH7A1, ALDH9A1, ALDOA, ALDOC, ALKBH5, ALPK3, ALYREF, AMBP, AMPD1, AMPD3, AMY1A, ANK1, ANK2, ANK3, ANKRD1, ANKRD2, ANP32A, ANP32E, ANXA1, ANXA11, ANXA2, ANXA3, ANXA4, ANXA5, ANXA6, ANXA7, AOC3, AP1B1, AP1M1, AP2A1, AP2B1, AP4S1, APCS, APEH, APEX1, API5, APIP, APMAP, APOA1, APOA2, APOA4, APOB, APOC1, APOC3, APOD, APOE, APOH, APOL2, APOO, APOOL, APPL1, APRT, AQP1, ARCN1, ARF1, ARF6, ARG1, ARHGAP1, ARHGAP17, ARHGDIA, ARHGDIB, ARHGEF1, ARIH1, ARL1, ARL3, ARL6IP5, ARL8B, ARPC1B, ARPC2, ARPC3, ARPC4, ARPC5, ARPC5L, ART3, ASAH1, ASPA, ASPN, ASS1, ATAD1, ATAD3A, ATE1, ATG3, ATIC, ATL2, ATOX1, ATP1A1, ATP1A2, ATP1B1, ATP2A1, ATP2A2, ATP2B1, ATP5F1A, ATP5F1B, ATP5F1C, ATP5F1D, ATP5IF1, ATP5ME, ATP5MF, ATP5MG, ATP5MJ, ATP5MK, ATP5PB, ATP5PD, ATP5PF, ATP5PO, ATP6V1A, ATP6V1B2, ATP6V1D, ATP6V1E1, ATPAF1, AUH, AZGP1, BABAM2, BAG2, BAG3, BANF1, BAX, BCAM, BCAP31, BCAT2, BCKDHA, BCKDHB, BCL2L13, BCO2, BDH1, BGN, BIN1, BKGD, BLMH, BLVRA, BLVRB, BNIP1, BNIP3, BOLA2, BPGM, BPHL, BPNT1, BRCC3, BSG, BST2, BTF3, BZW2, C10orf71, C11orf68, C12orf57, C1QBP, C1S, C3, C4A, C4BPA, C8orf82, C9, CA1, CA2, CA3, CA4, CAB39, CACNA1S, CACNA2D1, CACNB1, CACNG1, CACYBP, CALCOCO2, CALD1, CALM1, CALML3, CALML5, CALR, CALU, CAMK2A, CAMK2B, CAMK2D, CAMK2G, CAND1, CAND2, CANX, CAP1, CAP2, CAPG, CAPN1, CAPN2, CAPN3, CAPNS1, CAPRIN1, CAPZA1, CAPZA2, CAPZB, CARHSP1, CARM1, CARNS1, CARS1, CASP14, CASQ1, CASQ2, CAST, CAT, CAV1, CAV2, CAVIN1, CAVIN2, CAVIN4, CBR1, CBR4, CBX1, CBX3, CCAR2, CCDC124, CCDC22, CCDC28B, CCDC43, CCS, CCT2, CCT3, CCT4, CCT5, CCT6A, CCT7, CCT8, CD2AP, CD34, CD36, CD38, CD44, CD59, CD9, CD93, CD99L2, CDC34, CDC37, CDC37L1, CDC42, CDH13, CDK5RAP3, CDNF, CDSN, CDV3, CENPV, CES2, CFB, CFH, CFHR1, CFL1, CFL2, CHCHD10, CHCHD2, CHCHD3, CHID1, CHMP2A, CHMP4B, CHORDC1, CHP1, CIAPIN1, CIRBP, CISD1, CKAP4, CKAP5, CKB, CKM, CKMT2, CLASP1, CLASP2, CLEC3B, CLIC1, CLIC5, CLINT1, CLIP1, CLNS1A, CLPB, CLTB, CLTC, CLU, CLUH, CLYBL, CMA1, CMBL, CMC1, CMC2, CMPK1, CMYA5, CNBP, CNDP2, CNN3, CNP, CNPY2, COA1, COA3, COA5, COA6, COA7, COASY, COBL, COL15A1, COL18A1, COL1A1, COL1A2, COL3A1, COL4A1, COL4A2, COL5A2, COL6A1, COL6A2, COL6A3, COL6A6, COMMD3, COMT, COPA, COPB1, COPB2, COPG1, COPS2, COPS3, COPS4, COPS5, COPS6, COPS7A, COPS8, COPZ1, COQ10A, COQ3, COQ5, COQ6, COQ7, COQ8A, COQ9, CORO1C, CORO6, COX17, COX20, COX4I1, COX5A, COX5B, COX6A1, COX6A2, COX6B1, COX6C, COX7A1, COX7A2, COX7A2L, COX7C, COXFA4, CP, CPA3, CPNE3, CPPED1, CPS1, CPT1B, CPT2, CRABP2, CRADD, CRAT, CREG1, CRIP2, CRK, CRKL, CRYAB, CRYL1, CRYM, CRYZ, CS, CSDE1, CSE1L, CSNK1A1, CSNK2A1, CSNK2B, CSRP1, CSRP2, CSRP3, CST3, CSTA, CSTB, CTBP1, CTNNA1, CTNNB1, CTSA, CTSB, CTSC, CTSD, CTSG, CTSH, CTSZ, CTTN, CUL1, CUL3, CUL4A, CUL5, CUTA, CUTC, CYB5A, CYB5B, CYB5R1, CYB5R3, CYBB, CYC1, CYCS, CYGB, CYRIB, CZIB, DAG1, DAP3, DARS1, DARS2, DBI, DBN1, DBNL, DBT, DCAF11, DCAF6, DCAF7, DCAF8, DCD, DCN, DCPH1, DCPS, DCTN1, DCTN2, DCUN1D1, DCUN1D2, DCXR, DDAH1, DDAH2, DDB1, DDOST, DDT, DDX1, DDX17, DDX19B, DDX39B, DDX3X, DDX3Y, DDX5, DDX6, DECR1, DEFA1, DENR, DEPTOR, DERA, DES, DFFA, DGLUCY, DHRS11, DHRS7, DHRS7B, DHRS7C, DHTKD1, DHX9, DIABLO, DIAPH1, DLAT, DLD, DLST, DMAC2L, DMD, DNAJA1, DNAJA2, DNAJA3, DNAJA4, DNAJB11, DNAJB2, DNAJB4, DNAJB6, DNM1L, DNM2, DNPEP, DNPH1, DPP3, DPP9, DPT, DPYSL2, DPYSL3, DRG1, DSC1, DSG1, DSP, DSTN, DTNA, DUSP22, DUSP28, DUSP29, DUSP3, DYNC1H1, DYNC1I2, DYNC1LI1, DYNC1LI2, DYNLL2, DYNLRB1, DYNLT1, DYNLT3, DYSF, ECH1, ECHDC1, ECHDC3, ECHS1, ECI1, ECI2, ECM1, ECPAS, EDF1, EEA1, EEF1A1, EEF1A2, EEF1B2, EEF1D, EEF1G, EEF2, EFHD2, EFTUD2, EGFLAM, EHBP1L1, EHD1, EHD2, EHD4, EIF1, EIF1B, EIF2A, EIF2B2, EIF2B3, EIF2B5, EIF2S1, EIF2S2, EIF2S3, EIF3A, EIF3B, EIF3C, EIF3D, EIF3E, EIF3F, EIF3G, EIF3H, EIF3I, EIF3J, EIF3K, EIF3L, EIF3M, EIF4A1, EIF4A2, EIF4B, EIF4E, EIF4E3, EIF4EBP1, EIF4EBP2, EIF4G1, EIF4G2, EIF4H, EIF5, EIF5A, EIF5B, EIF6, ELAVL1, ELOB, ELOC, EMC1, EMC2, EMD, EML1, EML2, ENDOD1, ENDOG, ENO1, ENO2, ENO3, ENOPH1, ENSA, ENY2, EPB41, EPB41L2, EPB42, EPDR1, EPHX1, EPHX2, EPM2A, EPPK1, EPRS1, EPS15L1, ERAP1, ERH, ERI3, ERLIN2, ERO1A, ERP29, ERP44, ESD, ESYT1, ETF1, ETFA, ETFB, ETFDH, ETHE1, EXOSC2, EZR, F13A1, F2, FABP3, FABP4, FABP5, FAF1, FAH, FAHD1, FAHD2A, FAM114A2, FAM120A, FAM162A, FARSA, FARSB, FASTKD2, FAU, FBL, FBLN2, FBLN5, FBN1, FBP2, FDPS, FDX2, FECH, FEN1, FERMT2, FETUB, FEZ2, FGA, FGB, FGG, FGGY, FH, FHIT, FHL1, FHL3, FHOD1, FILIP1, FIS1, FKBP15, FKBP1A, FKBP2, FKBP3, FKBP4, FKBP5, FKBP7, FLG, FLII, FLNA, FLNB, FLNC, FLOT1, FLOT2, FN1, FN3K, FN3KRP, FNTA, FNTB, FREM2, FSD2, FTH1, FTL, FUBP1, FUNDC2, FXN, FXR1, FYCO1, G3BP1, G3BP2, GAA, GABARAP, GABARAPL2, GADD45GIP1, GALK1, GALM, GALT, GAMT, GANAB, GAPDH, GART, GBE1, GC, GCDH, GCLM, GCN1, GCSH, GDI1, GDI2, GET3, GET4, GFM1, GFUS, GGCT, GLG1, GLIPR2, GLO1, GLOD4, GLRX, GLRX3, GLRX5, GLTP, GLUD1, GLUL, GMFB, GMPR, GNA11, GNAI2, GNB1, GNB2, GNG11, GNG12, GNPDA1, GOLGA3, GORASP2, GOT1, GOT2, GPC1, GPD1, GPD1L, GPD2, GPHN, GPI, GPS1, GPT, GPT2, GPX1, GPX3, GPX4, GPX7, GRB2, GRHPR, GRPEL1, GRSF1, GSN, GSPT1, GSR, GSS, GSTK1, GSTM1, GSTM2, GSTM3, GSTM4, GSTO1, GSTP1, GSTT1, GSTT2, GSTZ1, GUSB, GYG1, GYS1, H1-0, H1-2, H1-5, H2AC20, H2AC21, H2AC4, H2AZ1, H2BC12, H3-3A, H4C1, H6PD, HACD1, HACL2, HADH, HADHA, HADHB, HAGH, HARS1, HARS2, HBA1, HBB, HBD, HBG1, HBG2, HBS1L, HBZ, HCCS, HDDC2, HDDC3, HDGF, HDHD2, HDHD5, HDLBP, HEBP1, HEBP2, HECTD1, HEXB, HHATL, HIBADH, HIBCH, HIKESHI, HINT1, HINT2, HINT3, HK1, HLA-A, HLA-C, HLA-DRA, HLA-DRB1, HMGB1, HMGB2, HMGCL, HMGCS2, HMOX2, HNRNPA0, HNRNPA1, HNRNPA2B1, HNRNPA3, HNRNPAB, HNRNPC, HNRNPD, HNRNPDL, HNRNPF, HNRNPH1, HNRNPH3, HNRNPK, HNRNPL, HNRNPM, HNRNPR, HNRNPU, HNRNPUL2, HOMER1, HOMER2, HOMER3, HOOK3, HOPX, HP, HP1BP3, HPR, HPRT1, HPX, HRAS, HRC, HRG, HS1BP3, HSCB, HSD17B10, HSD17B12, HSD17B4, HSD17B8, HSDL2, HSP90AA1, HSP90AB1, HSP90B1, HSPA12A, HSPA1A, HSPA2, HSPA4, HSPA5, HSPA8, HSPA9, HSPB1, HSPB2, HSPB3, HSPB6, HSPB7, HSPB8, HSPBP1, HSPD1, HSPE1, HSPG2, HSPH1, HTRA2, HUWE1, HYOU1, IAH1, IARS1, IARS2, IBA57, IDE, IDH1, IDH2, IDH3A, IDH3B, IDH3G, IDI1, IDI2, IFITM3, IGFBP7, IGFN1, IL18, ILF3, ILK, ILKAP, IMMT, IMPA1, IMPA2, IMPDH2, INPP1, IPO4, IPO5, IPO7, IQGAP1, IRGQ, ISCA2, ISOC1, ISOC2, IST1, ITGA1, ITGA6, ITGA7, ITGB1, ITGB1BP2, ITIH1, ITIH2, ITIH4, ITPA, IVD, JCHAIN, JPH1, JPH2, JPT1, JSRP1, JUP, KARS1, KCNJ11, KCTD12, KGD4, KHDRBS1, KHSRP, KIAA1671, KIF5B, KLC1, KLHL31, KLHL40, KLHL41, KNG1, KPNA1, KPNA3, KPNA4, KPNB1, KRT1, KRT10, KRT14, KRT16, KRT17, KRT2, KRT5, KRT6A, KRT6B, KRT6C, KRT9, KSR2, KTN1, KYAT1, KYAT3, L2HGDH, L3HYPDH, LACTB, LACTB2, LAMA2, LAMA4, LAMB1, LAMB2, LAMC1, LAMP1, LAMP2, LAMTOR1, LAMTOR3, LAMTOR5, LANCL1, LAP3, LARP4, LARS1, LASP1, LCMT1, LCN1, LCP1, LDB3, LDHA, LDHB, LDHD, LETM1, LGALS1, LGALS3, LGALS3BP, LGALSL, LHPP, LIMCH1, LIN7C, LMAN1, LMAN2L, LMCD1, LMNA, LMNB1, LMNB2, LMO7, LMOD2, LMOD3, LONP1, LPIN1, LPP, LRG1, LRPAP1, LRPPRC, LRRC14B, LRRC2, LRRC20, LRRC39, LRRC47, LRRC59, LRRFIP1, LRRFIP2, LSM2, LSP1, LSS, LTA4H, LTF, LUM, LYPLA1, LYPLAL1, LYRM4, LYRM7, LYZ, LZIC, MACROD1, MACROH2A1, MAGOH, MAN2C1, MANF, MAOA, MAOB, MAP1LC3B2, MAP2K1, MAP2K2, MAP2K4, MAP2K6, MAP3K20, MAP4, MAPDA, MAPK1, MAPK12, MAPK14, MAPK1IP1L, MAPK3, MAPK9, MAPRE1, MAPRE2, MAPRE3, MAPT, MARCKS, MAT2A, MAT2B, MATR3, MAVS, MB, MBNL1, MCCC1, MCCC2, MCFD2, MCTS1, MCU, MDH1, MDH2, ME1, ME2, MECR, MEMO1, METTL26, MFAP4, MFN1, MFN2, MGLL, MGST3, MICOS10, MICOS13, MIEN1, MIF, MIMS1, MIX23, MLEC, MLIP, MLYCD, MMAB, MME, MMRN2, MMUT, MOCS2, MPC2, MPDU1, MPI, MPO, MPST, MRI1, MRPL12, MRPL13, MRPL15, MRPL17, MRPL19, MRPL38, MRPL39, MRPL4, MRPL40, MRPL44, MRPL45, MRPL46, MRPL48, MRPL49, MRPL50, MRPL55, MRPS11, MRPS17, MRPS22, MRPS23, MRPS25, MRPS27, MRPS30, MRPS35, MRPS7, MRRF, MSI2, MSN, MSRB2, MSRB3, MT-ATP6, MT-ATP8, MT-CO2, MT-CO3, MT-ND1, MT-ND2, MT1X, MTAP, MTCH2, MTHFD1, MTOR, MTPN, MTR, MTRES1, MTX1, MTX2, MUSTN1, MVP, MYBPC1, MYBPC2, MYBPH, MYCBP, MYH1, MYH11, MYH13, MYH14, MYH2, MYH3, MYH4, MYH6, MYH7, MYH8, MYH9, MYL1, MYL11, MYL12B, MYL2, MYL3, MYL4, MYL6, MYL6B, MYLK2, MYLK3, MYO18A, MYO1C, MYOM1, MYOM2, MYOM3, MYOT, MYOZ1, MYOZ2, MYOZ3, MYPN, NAA50, NACA, NADK2, NAE1, NAGK, NAMPT, NANS, NAP1L1, NAP1L4, NAPA, NAPG, NAPRT, NARS1, NAXD, NAXE, NCEH1, NCK2, NCKAP1, NDRG1, NDRG2, NDUFA1, NDUFA10, NDUFA11, NDUFA12, NDUFA13, NDUFA2, NDUFA3, NDUFA5, NDUFA6, NDUFA7, NDUFA8, NDUFA9, NDUFAB1, NDUFAF2, NDUFAF3, NDUFAF4, NDUFAF5, NDUFAF6, NDUFB1, NDUFB10, NDUFB11, NDUFB3, NDUFB4, NDUFB5, NDUFB6, NDUFB7, NDUFB8, NDUFB9, NDUFC1, NDUFC2, NDUFS1, NDUFS2, NDUFS3, NDUFS4, NDUFS5, NDUFS6, NDUFS7, NDUFS8, NDUFV1, NDUFV2, NDUFV3, NEB, NEDD4, NEDD8, NEK7, NEK9, NES, NEXN, NFS1, NFU1, NGLY1, NHERF1, NHERF2, NHLRC2, NIBAN1, NIBAN2, NID1, NID2, NIF3L1, NIPSNAP2, NIPSNAP3A, NIPSNAP3B, NIT1, NIT2, NLN, NLRX1, NME1, NME2, NNMT, NNT, NOL3, NOMO3, NOS1, NPC2, NPEPL1, NPEPPS, NPLOC4, NPM1, NQO2, NRAP, NRBP1, NRDC, NSF, NSFL1C, NSUN2, NT5C, NT5C1A, NT5C3A, NT5DC1, NTMT1, NTPCR, NUCB1, NUCB2, NUCLEOLIN, NUDC, NUDCD2, NUDT2, NUDT5, NUDT9, NUP43, NUP62, NUTF2, NXN, OBSCN, OCIAD1, OGDH, OGN, OLA1, OMA1, OPA1, OPLAH, OPTN, ORM1, ORM2, OSBP, OSBPL1A, OSBPL6, OSGEP, OSTF1, OTUB1, OTUD6B, OXCT1, OXSM, OXSR1, P4HB, PA2G4, PABPC4, PACSIN2, PACSIN3, PADI2, PAFAH1B1, PAFAH1B3, PAICS, PAIP1, PAK1, PAK2, PALLD, PALMD, PAM16, PANK4, PANX1, PARK7, PARP1, PATJ, PBDC1, PBXIP1, PCBD1, PCBD2, PCBP1, PCBP2, PCCA, PCCB, PCM1, PCMT1, PCNA, PCNP, PCYOX1, PCYT1A, PCYT2, PDAP1, PDCD5, PDCD6, PDCD6IP, PDCL3, PDE12, PDHA1, PDHB, PDHX, PDIA3, PDIA4, PDIA6, PDK2, PDK4, PDLIM1, PDLIM3, PDLIM5, PDLIM7, PDP1, PDPR, PDXK, PEA15, PEBP1, PECAM1, PEPD, PERM1, PET117, PF4, PFAS, PFDN1, PFDN2, PFDN4, PFDN5, PFDN6, PFKFB1, PFKFB2, PFKL, PFKM, PFKP, PFN1, PFN2, PGAM1, PGAM2, PGD, PGK1, PGK2, PGLS, PGM1, PGM2L1, PGM3, PGM5, PGP, PGRMC1, PGRMC2, PHAX, PHB1, PHB2, PHKA1, PHKB, PHKG1, PHPT1, PHYH, PHYHD1, PHYKPL, PIGK, PIN1, PIN4, PIP, PIP4K2B, PITPNA, PITRM1, PKIA, PKM, PLAA, PLCD4, PLEC, PLG, PLGRKT, PLIN2, PLIN3, PLIN4, PLIN5, PLN, PLP2, PLPBP, PLS3, PLXDC2, PMPCA, PMPCB, PMVK, PNP, PNPO, PNPT1, PODXL, POLDIP2, PON2, POR, POSTN, POTEE, POTEF, POTEI, POTEJ, PPA1, PPA2, PPBP, PPIA, PPIB, PPIC, PPID, PPIF, PPIL1, PPIL3, PPL, PPM1A, PPM1B, PPM1F, PPM1H, PPME1, PPP1CB, PPP1R12A, PPP1R12B, PPP1R1A, PPP1R2, PPP1R3A, PPP1R3D, PPP1R7, PPP2CA, PPP2CB, PPP2R1A, PPP2R2A, PPP2R3A, PPP2R5A, PPP3CA, PPP3CB, PPP3R1, PPP5C, PPP6C, PPT1, PPTC7, PRDX1, PRDX2, PRDX3, PRDX4, PRDX5, PRDX6, PREB, PRELP, PREP, PREPL, PRKAA1, PRKAA2, PRKAB2, PRKACA, PRKAG1, PRKAR1A, PRKAR2A, PRKCD, PRKCQ, PRKCSH, PRKDC, PRKG1, PRKRA, PRMT1, PRMT5, PROB1, PRPS1, PRPSAP1, PRPSAP2, PRR33, PRRC1, PRTN3, PRUNE1, PRXL2A, PSAP, PSMA1, PSMA2, PSMA3, PSMA4, PSMA5, PSMA6, PSMA7, PSMB1, PSMB2, PSMB3, PSMB4, PSMB5, PSMB6, PSMB7, PSMB8, PSMC1, PSMC2, PSMC3, PSMC4, PSMC5, PSMC6, PSMD1, PSMD10, PSMD11, PSMD12, PSMD13, PSMD2, PSMD3, PSMD4, PSMD5, PSMD6, PSMD7, PSMD8, PSMD9, PSME1, PSME2, PSME3, PSMF1, PTBP1, PTCD3, PTER, PTGES2, PTGES3, PTGR1, PTGR2, PTK2, PTMA, PTMS, PTP4A1, PTPA, PTPN11, PTRHD1, PUDP, PURA, PVALB, PYCARD, PYGB, PYGL, PYGM, PYM1, QDPR, QKI, QRSL1, RAB10, RAB11B, RAB12, RAB14, RAB18, RAB1B, RAB21, RAB24, RAB2A, RAB35, RAB3GAP2, RAB5A, RAB5B, RAB5C, RAB6A, RAB7A, RAB9A, RABEP1, RABGGTA, RAC1, RACK1, RAD23A, RAD23B, RALA, RALY, RAN, RANBP1, RANBP2, RANGAP1, RAP1A, RAP2C, RARS1, RASA4, RBBP7, RBKS, RBM20, RBM3, RBM38, RBM8A, RBMX, RBP1, RBP4, RCN1, RCN2, RCSD1, RDH13, RDH14, RDX, REEP5, RETREG1, RGN, RHOA, RHOC, RHOG, RIC8A, RIDA, RMDN1, RNASE3, RNF114, RNF123, RNH1, RNPEP, RO60, RPA2, RPA3, RPIA, RPL10, RPL10A, RPL11, RPL12, RPL13, RPL13A, RPL14, RPL15, RPL17, RPL18, RPL21, RPL22, RPL23A, RPL24, RPL26L1, RPL27, RPL27A, RPL28, RPL29, RPL3, RPL30, RPL31, RPL32, RPL35, RPL35A, RPL38, RPL3L, RPL5, RPL6, RPL7, RPL7A, RPL8, RPL9, RPLP0, RPLP1, RPLP2, RPN1, RPN2, RPRD1B, RPS10, RPS11, RPS12, RPS13, RPS14, RPS16, RPS17, RPS18, RPS19, RPS2, RPS20, RPS21, RPS23, RPS24, RPS25, RPS27, RPS27A, RPS27L, RPS28, RPS3, RPS3A, RPS4X, RPS5, RPS6, RPS6KA3, RPS7, RPS8, RPSA, RRAD, RRAS, RRBP1, RSU1, RTCA, RTCB, RTN2, RTN3, RTN4, RTN4IP1, RTRAF, RUVBL1, RUVBL2, RWDD1, RYR1, S100A1, S100A10, S100A11, S100A12, S100A13, S100A16, S100A4, S100A6, S100A7, S100A8, S100A9, SAMHD1, SAMM50, SAR1A, SAR1B, SARNP, SARS2, SBDS, SBSN, SCAMP3, SCARB2, SCCPDH, SCFD1, SCFD2, SCLY, SCO1, SCP2, SCPEP1, SCRN2, SCRN3, SDHA, SDHB, SDR39U1, SEC22B, SEC23A, SEC24C, SEC31A, SEC61B, SELENBP1, SELENOF, SENP8, SEPHS1, SEPHS2, SEPTIN7, SERBP1, SERPINA1, SERPINA3, SERPINA4, SERPINA7, SERPINB1, SERPINB3, SERPINB6, SERPINB9, SERPINC1, SERPIND1, SERPINF1, SERPING1, SERPINH1, SESN1, SET, SETD3, SETD7, SF3B2, SFPQ, SFXN1, SGCA, SGCB, SGCD, SGCG, SGTA, SH3BGR, SH3BGRL, SH3BGRL3, SH3GLB1, SH3KBP1, SHMT1, SHMT2, SHOC2, SIAE, SIRT2, SIRT3, SIRT5, SKIC3, SKIC8, SKP1, SLC16A1, SLC25A11, SLC25A12, SLC25A20, SLC25A3, SLC25A4, SLC25A6, SLC27A1, SLC2A1, SLC35A4, SLC44A2, SLC4A1, SLIRP, SLK, SLMAP, SMAP1, SMIM20, SMPX, SMTNL1, SMTNL2, SMU1, SMYD1, SMYD2, SNAP23, SNAP29, SNCA, SNCG, SND1, SNF8, SNRPB, SNRPD3, SNRPE, SNTA1, SNTB1, SNTB2, SNX1, SNX12, SNX2, SNX3, SNX6, SNX9, SOD1, SOD2, SOD3, SON, SORBS1, SORD, SPAG7, SPAG9, SPEG, SPG7, SPPL2A, SPR, SPTA1, SPTAN1, SPTB, SPTBN1, SQOR, SQSTM1, SRI, SRL, SRM, SRP14, SRP9, SRPRB, SRSF1, SRSF3, SRSF5, SRSF7, SSB, SSBP1, SSPN, SSR1, SSR4, ST13, STAC3, STAM, STAT1, STAT3, STAT5B, STBD1, STIM1, STIP1, STK24, STOM, STOML2, STRAP, STRN3, STUB1, STX12, STX4, STX7, STXBP3, SUB1, SUCLA2, SUCLG1, SUCLG2, SUGT1, SULT1A1, SULT1A3, SUMO1, SUMO2, SUN2, SUOX, SURF1, SVIL, SYAP1, SYNC, SYNCRIP, SYNE2, SYNJ2BP, SYNM, SYNPO, SYNPO2, SYNPO2L, SYPL2, TACC2, TACO1, TAF15, TAGLN, TAGLN2, TALDO1, TARDBP, TARS1, TATDN1, TAX1BP3, TBC1D17, TBC1D4, TBCA, TBCB, TBCC, TBCEL, TCAP, TCP1, TECR, TF, TFAM, TFG, TFRC, TGFBI, TGM2, THAP4, THBS1, THEM4, THNSL1, THOP1, THTPA, THY1, TIGAR, TIMCC, TIMM10, TIMM13, TIMM21, TIMM22, TIMM44, TIMM50, TIMM8A, TIMM8B, TIMM9, TINAGL1, TIPRL, TKFC, TKT, TLN1, TLN2, TMED10, TMED4, TMED7, TMED9, TMEM109, TMEM11, TMEM126A, TMEM143, TMEM205, TMEM256, TMEM43, TMLHE, TMOD1, TMOD4, TMPO, TMSB10, TMSB4X, TMT1A, TMX1, TMX2, TMX3, TMX4, TNNC1, TNNC2, TNNI1, TNNI2, TNNT1, TNNT3, TNPO1, TNS1, TNXB, TOLLIP, TOM1, TOM1L2, TOMM20, TOMM40, TOMM70, TOR1AIP1, TPD52, TPD52L1, TPD52L2, TPI1, TPM1, TPM2, TPM3, TPM4, TPMT, TPP1, TPP2, TPPP, TPPP3, TPRKB, TPSB2, TPT1, TRAP1, TRAPPC3, TRIM25, TRIM28, TRIM54, TRIM63, TRIM72, TRIP10, TRMT10C, TRMT112, TSC22D1, TSFM, TSG101, TSLIG1, TSLIG3A, TSNAX, TST, TSTD1, TTC1, TTLL12, TTN, TTR, TUBA1B, TUBA4A, TUBA8, TUBB, TUBB2A, TUBB2B, TUBB4A, TUBB4B, TUFM, TWF2, TXLNB, TXN, TXN2, TXNDC12, TXNDC17, TXNDC5, TXNIP, TXNL1, TXNRD1, TXNRD2, TYMP, U2AF2, UBA1, UBA3, UBA6, UBAC1, UBAP2, UBAP2L, UBE2D3, UBE2D4, UBE2G1, UBE2H, UBE2I, UBE2L3, UBE2L6, UBE2M, UBE2N, UBE2O, UBE2R2, UBE2V1, UBE2V2, UBE3A, UBE4A, UBFD1, UBL5, UBL7, UBQLN1, UBQLN2, UBQLN4, UBR4, UBXN1, UBXN6, UCHL1, UCHL3, UCHL5, UFC1, UFM1, UGGT1, UGP2, ULK3, UNC45B, UQCC1, UQCC2, UQCR10, UQCR11, UQCRB, UQCRC1, UQCRC2, UQCRFS1, UQCRH, UQCRQ, USO1, USP10, USP14, USP15, USP47, USP5, UTRN, VAMP3, VAMP5, VAPA, VAPB, VARS1, VAT1, VBP1, VCL, VCP, VDAC1, VDAC2, VDAC3, VIM, VPS25, VPS26A, VPS29, VPS35, VPS36, VPS37C, VPS45, VPS4A, VTA1, VTN, VWA8, WARS1, WDR1, WDR44, WDR77, XIRP1, XIRP2, XPNPEP1, XPO1, XPO4, XRCC5, XRCC6, YARS1, YBX1, YBX3, YTHDF3, YWHAB, YWHAE, YWHAG, YWHAH, YWHAQ, YWHAZ, ZRANB2, ZYX
